Paper: PMC7667334
Gene lists read by software from the paper's tables and supplementary files (Rummagene). Names were converted to human gene symbols, whatever the organism studied; row order is not kept.

Column: MGG3-8-e1495-s001.xlsx-Table_S1-genename
Caption: methylation, folate, methyl, choline, cobalamin, glycine, riboflavin, purine, and pyrimidine. Selected GO terms (Table **S3**)  Table S1‐S5  Click here for additional data file
Genes (62): METTL3 FOLR2 GALR1 CAP2 SEPSECS PSIP1 EDN1 GPX2 SELENOS GUCY2D EHMT2 CLN3 STXBP5L MRAP POMC SETDB1 WDR82 OCA2 NR1H4 METTL5 TCN1 SDC1 SERINC1 MMACHC GUCA1A HELLS ICMT SLC7A1 CSRP3 SLC19A2 BHMT2 UCP1 P4HB BHMT BRF2 RPH3AL ASZ1 PIWIL2 SHMT2 NSUN2 GATA4 STOML2 WDR77 ADCY1 EZH1 PRDX1 GSTO1 SLC7A9 SLC43A2 DUOX1 FANCC UBE3A SLC46A1 AVP ARNT GALR2 SLC32A1 ADCY10 ALAD PTPRN2 ARL6IP5 SLC25A32

Column: MGG3-8-e1495-s001.xlsx-Table_S2-MA_Genes
Caption: methylation, folate, methyl, choline, cobalamin, glycine, riboflavin, purine, and pyrimidine. Selected GO terms (Table **S3**)  Table S1‐S5  Click here for additional data file
Genes (7): SLC46A1 SLC32A1 SLC25A32 SLC7A1 SHMT2 BHMT EHMT2

Column: MGG3-8-e1495-s001.xlsx-Table_S4-Gene_Name
Caption: methylation, folate, methyl, choline, cobalamin, glycine, riboflavin, purine, and pyrimidine. Selected GO terms (Table **S3**)  Table S1‐S5  Click here for additional data file
Genes (829): SLC26A2 NPR2 SLC6A15 APIP GPR65 SLC46A1 CALCA THNSL2 SAMTOR SLC35B2 XK INMT SLC11A1 IMPDH2 CTCF ADORA2A SLC16A10 MORC1 LPCAT1 GIPR TRMT2B THUMPD3 SEPSECS PRSS1 ADNP PRMT1 NTSR1 SARS2 PRDM15 PRDM2 FBL CA5A CCR2 CLN3 PKM EDN1 PTH TRMT61A VIPR2 SLC7A14 PCMT1 NSUN2 GMPS SERINC3 KMT5B DNMT3A ADI1 HAL ASZ1 DRD1 MTR MTHFD2L ATP5ME ETF1 GUCA2A COQ3 DNMT1 STPG4 SLC52A2 NDUFAF7 MTA2 ADRB2 EIF4A3 TRMT10B DCAKD MTHFD1 AK4 VCPKMT CDS1 OXER1 PAICS SLC7A9 PCBD1 COASY MTHFR DHFR PRMT9 PRKAG2 TRMT10C MT-ATP6 FABP5 AKAP5 KDM1A GRM2 MMAA PYURF GALR3 TFB2M LHCGR SLC7A8 AHCYL1 SIRT1 SLC1A5 CTH CTRC APRT GCH1 PRMT5 SLC7A1 TDRD12 ALDH1L2 TRMT5 ATP6V0A4 COQ5 ADGRD1 AMPD2 SLC38A9 GNAS CTR9 SLC19A2 STOML2 METTL4 TMT1B SETD1B MAEL AOX1 NME2 ASCL1 PPCS GABBR1 GNMT BEND3 AVPR2 HTR1B WDR82 HTR2C GNAI2 ACHE NME1 ATP5F1A RRP8 SLC43A1 AHCYL2 TRIM28 MAT2B SETDB1 KDM2A ADK KDM4A CHPT1 HPRT1 EIF2B2 METTL25B GCLC SMAD4 CAP1 HEMK1 PHOSPHO1 KCNJ10 GRHL2 PRMT7 HEMK2 MMAB VIP MTHFD1L ACSL3 SLC1A4 GUCA1A EEF2KMT GPER1 ASMT PKLR PRDM10 LCMT1 PRDM1 METTL3 H1-3 SMYD5 ATP5PB LTB4R2 DYDC1 MC4R GHRHR NME1-NME2 PAXBP1 FSHR OGT ATF7IP ACAT1 CA4 ADCY2 MMUT ECE2 ATP6V0A2 SLC19A1 MACROH2A1 AK3 SLC38A5 AMT POR SLC6A12 ABCA1 OPRM1 MYB MC1R WDR5 CARNMT1 GUCY2C COMT OPRL1 NOS1 DHFR2 SLC6A1 METTL21C SLC1A2 TAAR1 MTO1 NPPB SPOUT1 ATP5PD PIWIL2 H1-5 TCIRG1 ALDH1L1 BCDIN3D SLC26A1 RAB3B CA3 SEPHS2 HSD17B10 GRM8 SLC3A1 SLC25A13 CALCRL SH3BP4 NSD2 FDXACB1 SLC7A5 APOE MEN1 SLC6A5 METTL23 CXXC1 GHRH P2RY11 CHD5 FAM86B1 SETD2 AMD1 MTNR1A MPST PANK3 GSTO1 ASMTL PSEN1 FOLR3 SMYD4 SNW1 PRDM9 PRDM7 PIK3CA SLC36A4 MT-ATP8 DMAC2L MC5R METTL18 SLC38A11 PRSS3 NPPC PRDM6 EIF2B1 RUNDC3A OGG1 ATP5PF GUCA1B GCSH PAXIP1 DOT1L DMGDH TRMT1L GATA3 DAO PHOSPHO2 CRP ETFBKMT ATRX MBD3 TCN1 SLC38A6 SLC25A15 ADCYAP1R1 TSHR MTHFS ABAT PAX5 NIPSNAP2 GNAI3 ATP5PO RAMP1 TRMT10A MTHFD2 CD320 NELFA TDRD1 ATP5MF FKBP6 IRF4 NAT2 ACP5 GRM7 GPR161 FBLL1 SLC38A2 RAI1 GUCA2B SPI1 FTCDNL1 METTL17 CHAT ADSS1 GSPT1 KMT2C TIMP2 NSUN3 CHKB MRM1 RAMAC RAMP2 SLC36A2 CBS ZFP57 JARID2 BAAT MSRA TRMT11 TFB1M QDPR PNMT PAF1 PALM CSKMT ABCD4 MC3R SLC25A32 MAT2A AMDHD1 FOS AMPD3 PTHLH TDRD9 VIRMA SLC7A13 SHMT1 NSUN7 FAM86B2 ARL6IP5 SLC1A6 GUCA1C DRD3 PER2 GFI1 NSUN5 UROC1 SLC38A3 PIPOX CHTOP SLC7A7 CTRB1 ATP5F1E LCMT2 RTF1 TYW3 MBD2 SLC6A13 SLC17A6 SLC7A11 CLTRN GSK3A CTRB2 AVP DRD5 SLC27A1 AGXT BCOR NPPA MMACHC LRTOMT PDPN WDR4 ATP5MGL FOLR2 SETD4 PTK2B TET1 ARG1 PRMT6 TRMT6 ATP5F1C RNF20 ADCY7 DPPA3 TRMT2A LPIN3 PYGO2 TRMO PHF19 PRDM5 MMADHC SEPTIN6 FLAD1 PRMT3 PHGDH RFK EHMT1 EEF1AKMT2 CMTR2 TGS1 SETD9 P2RY13 SATB1 SKIC8 SLC38A4 CHDH ABHD3 H1-8 MRAP PCMTD2 MEPCE TRMT9B GUCY1B1 CA8 EZH2 PRDM14 SLC6A20 AKAP6 RIT2 SLC25A2 SERINC1 PRDM8 TDRD5 NME7 PRDM16 ADCY8 TET3 METTL25 NME3 LCAT TMT1A PCYT1A NSD1 PRPS1 BHMT CTNS SMARCB1 WFS1 NOS2 RNMT PICK1 ADCYAP1 NR1H4 TCN2 PDXK NSUN6 SLC22A2 ZCCHC4 SMYD3 DCPH1 NME5 EHMT2 DDX4 FBXO11 CA13 SRR LEP NTMT2 CDO1 NSD3 GUK1 BHMT2 PCYT1B PHF1 UCN ATP5F1B NNMT AS3MT RBBP5 PCBD2 GUCY1A1 KDM3A ENOPH1 AK5 ADCY4 SNRPD3 METTL6 IWS1 NPFFR2 ARL6IP1 SUV39H2 ADSL PPAT PAX7 PANK4 MC2R MBD1 SERINC2 GPAT4 SLC44A2 MTRR PRPS2 NFKBIE SURF1 SLC6A19 KDM4B ATP5MC2 NOS3 GRM3 APLP1 ASH2L ADGRG6 SLC32A1 HNMT CA9 TRDMT1 SLC17A7 PRDM4 ACR SLC44A5 MTF2 GCAT DRD4 HENMT1 PCMTD1 UQCC3 GTPBP3 ATIC ZNF274 NME4 AGT BAZ2A GNAL AHCY KMT2E GCG GALR2 KDM6A ADSS2 MTAP APOA1 BLMH MECOM ICMT ADORA2B COX5B TGFB1 SETD6 GATAD2A DNMT3B CAP2 SETD3 METTL8 LDHC PARP1 NME6 TDRKH VCP GUCY2F SLC6A18 PRMT8 CMTR1 BCHE METTL27 SLC1A7 SLC6A6 NOP2 SLC44A4 PAPSS2 AK2 NDUFAF5 METTL1 DPH5 ASH1L ADRB1 IMPDH1 RXFP2 DPPA2 RAB6A SLC6A9 KMT2D ADCY6 KDM1B ATP6V0A1 SLC6A16 EDF1 FTSJ1 PAPSS1 MOV10L1 SUV39H1 EDNRA SLC17A8 HPCA CHCHD10 STAT3 CEPT1 ACE2 PDE2A TARBP1 PRDM13 CHKA KMT2B H1-4 OSTN APOA2 AKAP9 PID1 CYP1A2 ADCY10 SLC52A3 LPIN1 WTAP SMYD1 LMBRD1 GUCY1A2 PTS MRI1 KMT5C CRH NF1 ADRA2A SLC25A22 GLYAT SLC35B3 ENPP1 TET2 ARID4B CUBN LPAR1 GABBR2 RAF1 ABCC1 EDNRB SLC38A8 GPR87 THUMPD2 MAT1A PRDM12 KMT5A SLC1A1 SLC36A1 KMT2A ADCY5 SLC44A3 NPR1 ARID4A PANK1 FLCN SUZ12 SLC7A3 PPARGC1A GUCY2D EMG1 ADCY9 ADRB3 NHERF4 KDM4D SLC38A1 RLN2 METTL24 CIAPIN1 PFAS SLC38A10 SARDH MGMT EZH1 GFI1B SMYD2 TRMT13 FTCD ADCY3 MLLT6 METTL14 ATP5MG PWP1 SLC43A2 GAMT PEX3 PRKCA SPR EIF2B4 TMEM44 AK1 SLC6A14 TRMT112 NPR3 MPHOSPH8 SLC52A1 PIH1D1 CAMKMT MECP2 ADA SLC1A3 NME8 AMPD1 RCVRN GLDC PLD6 METTL2A SETDB2 NSUN4 IZUMO1R DIMT1 NME9 DNMT3L SLC6A17 ADCY1 SLC7A10 GLP1R PINK1 FOLH1 ATP1A2 TRMT1 MRM2 METTL2B EED DPY30 CTCFL METTL21A RLF GATAD2B CTNNB1 WDR77 MIF CRHR1 DMAP1 TRMT44 PRDM11 SLC6A11 ALDOA ADM FTSJ3 DYDC2 SNRPB ZNF335 BTG2 CALCR SEC14L1 SLC7A6 AK9 COMTD1 METTL16 SETD1A CA5B METTL5 PEMT SETMAR MIS18A SLC7A4 SLC44A1 PSPH CA7 AUTS2 ATP5F1D PRAF2 PRTFDC1 ACOT7 METTL15 PANK2 METTL13 FOLR1 AQP1 CA2 PIWIL4 GART GCLM EEF2 METTL22 GSK3B SDS FPGS SLC17A5 HTR2B ATP5MC1 SUPT6H CA6 RAB3D HELLS SLC5A7 TRMU ZNF304 SLC6A7 SLC38A7 SLC3A2 SLC7A2 BUD23 PPP2R2A ALKBH8 CARM1 PRMT2 NTMT1 H1-2 UCN2 AMN NELFE LPIN2 AKAP12 MRM3 SLC66A1 PDXP GGH ATP5IF1 SHMT2 BRCA1 TPMT EEF1AKMT1 DRD2 GALR1 PSAT1 ATP5MC3 EEF1AKMT3 PNPO PTGIR SLC36A3 TYMS AGXT2 CA1 SERINC5 SLC25A12 PPCDC MRAP2 SERINC4 ALDH7A1 TRMT61B SETD7 CA12 NPY2R OCA2 SCT COPRS GGT1 VPS9D1

Column: MGG3-8-e1495-s001.xlsx-Table_S5-Gene_Name
Caption: methylation, folate, methyl, choline, cobalamin, glycine, riboflavin, purine, and pyrimidine. Selected GO terms (Table **S3**)  Table S1‐S5  Click here for additional data file
Genes (567): GPR37 OAS1 LEP ADIPOR2 PML FBXO7 ATP7A ERCC6 TRAF2 TRAP1 UBE3A EPX FUT8 MAPK7 PTPN11 MEAK7 SCARA3 CRYGD G6PD PLEKHA1 STX4 UNC13B MET FANCC ETFDH NDUFA12 CDK1 NOX1 MPO IL6 FFAR1 ADPRS MACROH2A1 TPO MAPK8 MCL1 CYBB STOX1 FFAR2 GAS6 FGFR4 DBH PDK4 TPM1 LEPR PDGFRA PRR5L RPS6 SSTR5 PDGFRB DAPK1 SELENOP LIN28A GPX4 HNF1A MAP3K5 GPER1 PYCR1 NDUFS2 TP53 SELENOS SZT2 ACOX2 ICAM1 CD36 VNN1 SDC1 ANKRD2 VRK2 FANCD2 MGST1 MMP14 TACR1 MYB CPEB2 CRYAB CST3 PYGL UCP3 SOD1 IPCEF1 STAT6 BAD LPO DNM2 MTNR1B BHLHA15 SOX4 AKR1C3 STAR ATP2A2 CAMKK2 GCGR FOS TH DUOX1 ETV5 SNCA HTRA2 AIF1 G6PC1 SELENOK CBX8 PKD2 PIK3R1 FGF8 CHRNA4 STAT1 PYCR2 MAPK9 SLC8A1 MAPK13 ERCC3 PPP1R15B NUDT15 PXDN PLK3 GHRHR S100A7 CCNA2 FBLN5 RAB11FIP5 UCP1 PRKD1 ERCC6L2 CCN4 MT3 TXNRD1 TXNRD2 PCGF2 ERO1A BNIP3 SIRT6 ARG1 DUOX2 TP53INP1 ABCC2 TXN2 TOR1A PPARG NGFR KCNB1 GUCY1B1 GSKIP SELENOT HDAC6 KCNA5 G6PC2 MPV17 DGKK NME8 SESN2 STAT3 IDH1 NCF2 NDUFA6 CRK FOXA1 GSS FOXO1 GCH1 SIN3A GPX6 PRDX6 PRNP KLF7 RMI1 GNAO1 NAPRT RAB11B GJB6 RAP1A CDK2 XPA NDUFB4 PCNA EGFR ATRN INSR RGS14 NOL3 APEX1 GSTP1 CTNNB1 CYP2E1 HIF1A ARNT MAPK3 MELK GCLM GATA4 BAG5 APPL2 LIAS CEBPA DPEP1 IGFBP5 NQO1 AACS PXN HSF1 PRKAA2 IRS1 HECTD4 ZNF236 FKBP1B ANKZF1 SRC NOX4 FZD1 AGER CSRP3 CHD6 TNFAIP3 MMP2 PARP1 ENDOG KLF2 TNF ERCC8 KRT1 AGAP3 PPP1R3G CYCS CRTC2 POMC MMP9 VKORC1L1 SOD2 MDM2 INPP5K GPX3 PTGS2 CMA1 HSPB1 RAB11FIP2 CCR7 CYBA BECN1 NME1 ALDH3B1 APOE BCL2 PTCH1 AQP1 NDUFS8 FOXK1 ATG7 PIK3CA NOX5 MEN1 CYP1B1 REST ACSM2A MTR RNF112 PAWR CSMD1 GLRX2 PRDX3 FYN SLC25A24 POLG RACK1 LONP1 EZH2 MICB HNF4A MSRA EGLN1 IMPACT SELENON ERCC1 TRPV4 EIF2S1 HGF HBB ZNF277 HMOX1 MAPK1 PRDX1 PENK MMP3 APOD IL10 GSR ADRA2A NME2 STAU1 PDK1 PAX6 TXN NCF4 PCK1 NET1 MGAT3 RAD52 PAX2 NR1H4 CD38 GGT7 TREX1 RPH3AL TSC1 ADGRF5 MLXIPL PIK3R2 TLR6 CNR1 SIRT2 RIPK1 HYAL2 MT-ND1 FIS1 OXSR1 STK25 FAM3B PNPT1 PRDX2 P4HB RRM2B APP PSIP1 VGF KLF15 PTK2B RFX6 HP SLC16A1 NFE2L2 PRKN BACE2 EDN1 DHFR PRODH WFS1 EPAS1 MGMT ZNF622 RWDD1 NEIL1 GPX1 WRN PDLIM1 JAK2 ADCY8 ROMO1 UBQLN1 PTGS1 RAF1 RELA UCN INS SGK2 MAP1LC3A EEF2 HAO1 OPA1 TMEM161A KLF4 TRA2B NUCKS1 MT-CO1 STXBP3 TAT BRF2 ERCC2 PRKACA SPHK1 SETX TXNIP SESN1 CARTPT LRRK2 RIPK3 MCU SIRPA SLC23A1 BAK1 OPRK1 ADA UCP2 IRS2 LANCL1 SRF USF1 BMAL1 ALS2 PRKAA1 ETS1 HSPA1B SIDT2 SFPQ HBA1 APOA4 SRXN1 GCLC MBL2 ABL1 MT-ND3 PDE8A SLC7A11 BTK CPB2 MCTP1 FBXW7 RGN DUSP1 ZC3H12A PLSCR3 WDR35 HSPA1A CAPN2 PPP2CB ZNF580 PLA2R1 PINK1 MT-ND5 NR4A3 STC2 CYP11B1 SLC2A4 SERPINF1 NUDT2 PNKP KDM6B ARL6IP5 NR4A2 RBP4 JUN STK26 ABCD1 GPX8 ECT2 STXBP5L CAV3 MB SUCNR1 KPNA4 KCNJ11 CHUK PSMB5 OXR1 TRPM2 PPIF RPS3 TRPC6 FABP5 PTPN2 DHRS2 ATP13A2 ATF4 PRDX5 ASPSCR1 STK24 PON2 FGF21 CCS CYGB GPX7 MT-ND6 FER GPX2 CASP3 RBPMS PRCP ANGPTL7 SLC8B1 FOXA3 CFLAR RBM11 PTPRN OGG1 PDCD10 PARK7 STX2 NFE2L1 HNRNPD CASR MSRB1 FXN GRIK5 COL1A1 HDAC2 PRKCD PYROXD1 PXDNL CAT SESN3 ERN1 PSAP GCK MAPKAP1 PPARGC1A NEUROD1 AXL ADIPOR1 ADAM9 GJB2 TRPA1 C19orf12 BMP7 ADIPOQ CA3 NCOA7 PTPRN2 MAPT NCOA5 SCGB1A1 FOXK2 PDK2 FOXO3 LGALS1 SMPD3 TCF7L2 TWNK MTF1 KCNC2 LCN2 NUDT1 PPP3CA RHOB PPP5C PTPRK CYP7A1 ALAD GPR21 NONO PDX1 SP1 TFAP2B FOSL1 ADNP2 PRKRA BECN2 ZBTB20 CCL19 AKT1 XRCC1 IL18RAP ERO1B FABP1 NCF1 WNT16 CYB5R4 SIGMAR1 HYAL1 NOS3 PDGFD AREG MBD5 GPX5 CRY2 CRY1 PDK3 SIRT1 WNT1 TLR4 PSEN1 SOD3 XBP1 GPR37L1 PPARGC1B STK11 APTX DHCR24 AIFM1
